Paper: PMC3513217
Gene lists read by software from the paper's tables and supplementary files (Rummagene). Names were converted to human gene symbols, whatever the organism studied; row order is not kept.

Column: pgpm-4-011.nxml--Common_allelic_variants
Caption: **Table 3**  The pharmacologically most important efflux and uptake drug transporters, tissue distribution, and representative substrate drugsaABC transportersABCB1ABCC1ABCC2ABCG2SLC transportersOATP familySLC21A3SLC21A6SLC21A8SLC21A9OCT familySLC22A1SLC22A2SLC22A3OAT familySLC22A6SLC22A7SLC22A8SLC22A11
Genes (11): CYP2A6, CYP1A1, CYP2C9, CYP3A5, CYP3A4, CYP2C19, CYP3A7, CYP2D6, CYP2C8, CYP2B6, CYP1A2
